Paper: PMC8020666 (part 2 of 8)
Gene lists read by software from the paper's tables and supplementary files (Rummagene). Names were converted to human gene symbols, whatever the organism studied; row order is not kept.

Column: pnas.2015855118.sd11.xlsx-LPS_strongerResponse-Unnamed_13; pnas.2015855118.sd11.xlsx-LPS_attenuatedResponse-Unnamed_13
Genes (1190): YTHDF1, XPO6, MYLK4, COL4A2, OSTN, MARCO, SDS, SIRPG, INPP1, SCMH1, ANXA4, LZTS2, LRRC38, COPRS, LRRC45, OGFOD1, DCAF11, TTLL3, PFDN5, SLC52A1, ALPL, PCF11, CBS, CCL22, RALY, NT5M, YARS1, RAB3GAP1, SFSWAP, PAXX, CRTAP, RBM19, DCLK3, NECAB3, ERC2, TCN1, HGF, LTC4S, RPL9, MAP2K6, KDR, FAM228B, TRPM2, FAM53C, INPPL1, NSA2, GALT, DVL1, FAF1, PTGR3, RGMA, SLC12A4, ERRFI1, NT5DC1, CA12, PEX1, FBXO22, INTS9, CDH24, NF1, C1orf167, RXYLT1, ARFGEF3, KLHDC2, ARL8B, TFAP2E, BTRC, ANXA3, RBPJ, DPEP2, ARHGAP15, CAPG, TATDN2, ANO7, SPTAN1, ZNF41, ODF2, SLC2A5, ATP9A, TAFA5, PLA2G7, ARFGEF2, LY86, BSCL2, TSHZ2, HSPA12A, RHOBTB2, TRIM3, EPRS1, ANGEL1, C3AR1, H1-4, SRSF1, TMEM115, ZDHHC9, POLR3F, CERS6, ANK2, CAPS, C1orf35, ABCC4, VPS11, EIF4E, DOCK7, TMEM63C, GSE1, RRAGC, SLC19A2, A2M, FAM149A, S100A4, PCBD1, CCNY, OVCH2, NACA, MTMR6, FBXW7, PCED1A, LYSMD1, NAGLU, LYZ, KLHL22, TREML1, RPS11, STC2, MSANTD2, EBAG9, GPR61, TCIRG1, UBE2D2, STEAP1, HNRNPH3, SLC66A3, FGFR4, NFAT5, EDAR, ACOT7, FBXW2, CCDC78, PTPRA, CAVIN3, LRRFIP1, AGFG1, NCOR2, TEDC2, PDXK, COX17, THBD, MKNK1, PRRG4, UBAC2, CREB3L2, TRIM14, DYNC2H1, CD68, GON4L, BTG2, MYO15B, TM7SF2, WDFY1, PICK1, RFC2, HSD3B7, KCNH3, CRYL1, ITIH1, CARHSP1, MMP19, TRAK1, RIN1, RACGAP1, NEDD9, MMP9, ETFDH, ZNF81, TPM2, ATG12, TNFRSF13C, FOXP1, SPATS2L, SBF2, MS4A7, TTI1, RPL21, CUX2, SIGLEC14, TLN2, SDSL, TMEM204, PLPP5, KIAA0408, OVOL1, XPO5, MARK3, FAM168B, GPX4, TKTL1, FNBP1L, MED30, EPHX2, NUP210, RABEP1, TARBP1, EGR2, RBM44, SKIC2, UNC45B, PIGX, STARD5, PAX6, SPRY4, PFKL, SMIM29, ADGRE3, ATG4B, MAPKAPK5, HSDL2, PEAR1, RPL27, C8orf76, CDC26, WWP1, XRCC1, NUCB2, PPARD, DACH1, RPS14, THY1, SYNJ2BP-COX16, MCUB, ADAMTS17, PPOX, CP, ZSCAN9, IGF1, POU6F1, SIRPB2, OPLAH, UNG, PIH1D1, PTPRU, RUFY4, NOX1, VPS53, PPIF, PDPN, IL33, SCAMP3, ELL3, CAPN10, SENP1, RECQL4, BBS1, JAZF1, FCER1A, CRADD, GBE1, EPG5, ELMO1, PHACTR1, COBLL1, CSF2, WASF1, FAM234B, EREG, TSHZ3, MKS1, HR, RRP12, SELENOP, MOSPD3, TPPP3, HAVCR2, HADH, MRC2, DCXR, PHKA1, PSMC1, STOM, TUBGCP6, CUL2, DISP1, TGFB1, BICDL1, ACTN3, TEP1, COL4A3, KNOP1, FAM20B, TRIM62, SH3PXD2B, QRICH1, CDA, PCMTD2, ABCA4, FBXO32, ABR, CSAD, IFI6, CD99L2, FTCD, PCOLCE, CCDC112, KDELR3, XPA, PRUNE2, PLD3, GDPD1, ZNF316, EPHA3, HAAO, ITGB7, ACP2, JAM3, BTBD2, ALDH16A1, C11orf87, HSF5, DLK2, SLCO3A1, ABHD16A, HSD17B8, ZNF410, NCS1, QTMAN, SIGIRR, IL1R1, HINT3, LDB3, XCR1, AK9, CABP4, ADGRG5, TSPAN2, MAP3K15, CRTC1, NABP2, PGK1, SYN1, CLPTM1L, PBX3, TUBB, LGR6, TOPORS, ZNF292, FOLR2, CSNK1E, PTGES, ATG2A, IL1RAP, CST3, VCF2, PER3, RNF167, CEPT1, CERKL, P4HTM, SRGAP2B, CFAP69, LIMD2, CDC42EP5, MSH6, ANTXR2, RPL22, NCAM1, CAV2, ZNF395, INKA1, SCN1B, NAA25, SLA, COL17A1, IL2RA, SUPT7L, GTPBP3, PTGIR, SLC37A4, COPZ2, SLC25A5, GPS1, DLL4, ANK1, IGDCC3, MTHFD1L, LRP8, LRMDA, CCDC92, MAPK9, LMBR1, STEAP3, BCAT1, TMED1, SH3BP5, NINJ2, DNMT3B, IL24, CPT1A, EIF3A, IFT56, EIF3E, FTH1, WNK1, ALDOC, TOX2, PUS10, COL4A4, HPCAL1, AGPAT5, TRIM11, PITPNC1, TDRD6, DTX1, C3, ANKDD1A, KRT23, LDLRAD3, ZDHHC6, NAP1L2, FMO5, RNASE10, UROS, GAPT, GNPTG, KIF26A, PDLIM1, YIPF6, CARS2, TUBB6, CMTM6, UBL5, NUMA1, SUPT3H, PLD6, ZNF75D, ANAPC4, SPSB3, USP46, ABCC1, TREML2, RAI14, BST1, LITAF, MPZL2, FLCN, RPS6KC1, RNGTT, UTP14A, MYL6, GADD45G, EHD2, ZNF343, GAS2L1, SLC9A1, RAMP1, ADIPOR2, EEPD1, SERPINB10, PDCD4, SEMA4D, MUC19, SCP2, PRCP, RUNX2, USP4, ACSM3, NRG1, REPS1, NR1H3, LPCAT4, SPTA1, RNF183, PTPRJ, ANKRD27, GDF15, AP1S1, TCEA3, NSMAF, FGFBP2, TMEM190, MFF, LCAT, MYO1B, MYH11, ZNF182, FABP4, PPAN, RACK1, EIF3L, HLA-DMA, FAU, KCNMB1, DENND2A, FN1, SPRED2, RPL38, DYSF, TLL2, OR6N1, BBS9, SPOCK2, CLK1, ANO6, LYN, GEMIN4, ZSWIM4, MIGA2, AFF3, ACSF2, GM2A, EFCC1, TTC8, CPA3, ARHGEF1, CEP57L1, DNASE1L3, LDB2, SH3KBP1, SOCS6, CD37, PRR12, ARHGAP21, AP2S1, TMED10, CEP85, GUK1, RRM2, POLD1, PDSS1, CHRD, TIE1, HPD, RANBP9, CDC25B, PLD1, RHOBTB1, GKAP1, LDAH, MAP3K12, PYROXD2, PACC1, ABCA2, ATF6, CCDC97, ENO1, MGAM, TBC1D15, ITGA9, STX1A, ACAA2, ZMPSTE24, KCNQ5, SEZ6, RNF213, PHYKPL, LSG1, IFIT1B, NCAPG, SYNE3, STK36, F13A1, ATP6V1H, ITM2B, AMDHD2, MBNL3, SRP72, TBC1D9, COQ10A, AOAH, CYBB, AP1G2, ACAP3, ZFC3H1, ESRRA, C1orf54, ALDH3B2, ACSS1, ODAD1, BMP1, UBASH3B, SYK, PRR4, MXD4, MITF, FYRD1, RNASE6, DLG4, MAN1C1, RSPH6A, ABCA9, NUDT22, SLC35F3, CCDC14, METTL23, P3H2, MTMR1, FCER1G, RAP1GAP2, CD79A, PRKG2, CLCN7, NR4A1, AKT3, SUOX, MAGI1, LIMD1, RANBP3L, DBP, LGR5, ZGRF1, ALPK1, NID2, POMGNT2, MROH7, IFI44L, PRKN, GLRB, PLCB2, TOLLIP, ABLIM2, ATP8A1, EFCAB12, MLLT3, TRANK1, RASD1, PMM2, ABL2, TAS1R3, SEMA4C, ALOX12, UBXN11, VAMP8, DROSHA, TBC1D25, FARS2, EIF2D, POLG, UACA, EYA2, ITFG2, GTSE1, DNASE1L1, TFPI2, FLNB, COL6A3, TMPRSS11B, DTNB, SAMD10, DRC10, GPR35, CAMKMT, NASP, TP53I13, DYRK4, TNNC1, ABCB11, TSPAN3, MT3, GRINA, SLC38A9, TSC2, FXYD5, UNC93B1, TXNDC17, NXN, COP1, SLC46A3, TMEM231, CCNT2, TAAR1, PCGF2, TAX1BP1, MVP, SLC25A20, PSIP1, GPC1, FLT3LG, CD52, PLA1A, PCP4L1, GNAS, HNRNPAB, ABI1, ALDH2, COX18, ECHDC1, P2RY2, EXOC3L1, POLE, POLR2C, ERICH1, GRAMD4, EHBP1, PDCD6IP, SOD2, FKBP5, APBB1, LRRCC1, CDK14, DDR2, DAAM1, TSC22D2, EHMT2, PRICKLE2, SBSPON, STIM1, AFMID, GRB10, VAPA, CHKA, NR1I3, RABGAP1, SH2B1, GRPEL1, ATG7, NFE2L1, PIPOX, BLOC1S2, SUB1, FKBP1A, CDHR2, MN1, SLC35A3, EVC2, SUSD1, TREH, ADCK2, MAP2K5, TLCD3A, SLC38A1, FCN1, C1orf74, ZDHHC14, ZFR2, KAT6B, RAD9A, BEST1, ATP6V1G1, ACHE, TYMS, CYTH4, FCMR, ZNF394, SLC23A2, EML3, RNF141, SMARCD3, MSI2, TTC7B, FKBP3, DIAPH2, PDE7A, CCM2L, RPP30, MTERF2, MFSD12, ERGIC3, P2RX4, TMEM237, TSPAN9, LTBP2, PODXL2, CXCL14, GIT1, HEXA, AMN1, CD300LF, CYSLTR2, SCUBE1, RASGRF1, PDE2A, JAK3, ZNF362, TSPYL2, IRAG1, CPAP, SIGMAR1, MRPL44, PLCB1, SNX8, KIAA0040, TBXAS1, METTL21A, RBM28, ESPL1, SART3, HDAC8, CALCRL, EXTL2, COCH, DNAJC3, NVL, GALNT7, RNMT, PALD1, REV3L, SMPD3, MEN1, ERI2, ZNF844, MAOA, RASL11A, LRRC31, SFRP2, TOP1MT, ROGDI, TJP1, RASSF1, BCR, SERPINA1, RPL6, ATL2, FOXRED1, ETV1, TCAP, SUN1, SLAMF9, MCEMP1, ARID5A, RHOC, ITGB5, GLIS3, RGS10, KCNIP2, YWHAG, PLD4, IL10, NDRG4, ROBO3, SCRN2, MRPS15, KY, CRYBG2, S100A6, MYO7B, LARGE1, CYP2R1, RNF216, EIF3F, SCNM1, GLOD4, HEY1, CRIP1, CALHM2, HLA-DOB, ARMC2, MAP3K7, CTSA, ANKRD17, HSD11B1, CKB, UBTF, VPS52, ARHGAP24, SYNDIG1, FAH, TCF7L1, MMP28, SLC26A11, NUP153, CEP250, SRI, NBEAL2, MYO19, DUSP22, BTBD10, ZMYND11, FBXL17, PCSK6, WNT3, PLAT, TSPAN4, MIB2, MAN2B2, SAYSD1, AGTRAP, FMN1, RGL3, UNC5A, RAVER2, FCHO1, SLX4IP, CD36, CCDC154, ZBTB22, LARGE2, SLC47A1, NCLN, CLEC6A, DAGLB, RFTN2, RHPN1, LPAR1, ATP6V0C, LINGO1, SIN3B, PARVB, FAM168A, C9orf72, GASK1B, FCER2, GTF2B, DCAF15, GINS3, SIVA1, HYAL1, SIMC1, ATP10B, CYTH2, CDH20, RPS6, DDX60, RNPEP, SRPK2, RBBP6, CDAN1, KIF22, RAB13, SNX12, KRCC1, ETV5, FOXK1, CITED2, ARNT2, BMP2, ACSL3, TMED2, RPS13, INPP5K, AMT, INTS11, CRNKL1, RMDN1, PXN, CCDC180, TM2D2, SMC6, PHLDA1, PECR, MLKL, NAB2, SLC16A10, MTHFD1, IL11RA, RCAN1, CFD, SNRNP70, PLEC, SMAD3, PSMD13, GLO1, BLMH, YTHDC1, PLOD2, DNM3, CTSF, PASK, NIPSNAP3A, LSM1, IQGAP2, NDRG3, DIMT1, FBRSL1, C5orf58, NREP, ACOT11, CCDC80, RHOT2, BRME1, CRACR2B, TMEM143, IFNAR2, TNS3, LDLRAD4, COX4I1, GNAT2, TOPBP1, TTC16, PHKA2, GPHA2, WBP1, ALKBH6, RPS4X, HLA-DMB, DNAJB7, AXIN1, ACKR3, SNAI1, CPNE3, WNT7B, DCTN6, UGDH, ABCA6, TEKT2, C2CD5, P4HB, MTMR4, MIEF1, NR1D2, BLVRB, COMMD6, DEPP1, ANO10, MYRF, GPR34, HSD17B11, PCNA, CANX, LRRC28, CTSL, SDCBP, DGKE, TRIM7, SESN1, RPGRIP1, SIRPB1, TSPAN32, CCDC134, CLOCK, CKAP2, NOL3, PROX2, HNRNPD, CUL4B, RAB22A, ZNF124, PLA2G6, ABHD14B, CACHD1, CTSC, RAPH1, ANKUB1, AAGAB, MICAL1, SORBS3, HACD4, IFT27, MPRIP, RALGAPA2, GSG1, PBX2, RYR1, RAB3IL1, PABPC1, AGER, BCAS3, SMC4, ARHGAP26, SLC25A23, IMPDH1, RMND5B, HIVEP3, CPVL, HMGXB3, PAM, LCP2, BRAT1, TMEM25, RHEBL1, LMNA, MAP2K1, ZBTB44, ALG6, CHIT1, MOB3B, PACS1, OSBPL10, HDAC9, FBN2, IGF2BP3, GGA1, TRIM22, PAK1, MACIR, PHTF2, WEE1, LILRA4, RAB30, AGO2, MACC1, DTNBP1, PLEKHH2, GREM1, TBC1D31, SH3BGRL, CNTROB, PADI2, FBP1, ADPRH, SLCO4A1, NKD2, LOX, COG5, PITPNM2, GRHPR, MAJIN, LPL, EHMT1, SLC25A27, PPP2R5B, FNIP2, ALCAM, PPT2, FRMD7, NTHL1, PCGF1, PIK3IP1, RELT, USP19, VEGFA, TLE1, ANKEF1, POU2F2, GUCY1A1, CHP1, ZWINT, SNX10, GNPAT, QPCT, ITPK1, FMC1-LUC7L2, IDUA, NDE1, ATRNL1, PELI3, RIC8B, ZNF528, SHMT1, KIZ, PBX1, RPL23, BCL11A, ANAPC2, TMEM94, TMEM259, MGLL, PTDSS2, ACP1, MS4A3, RABAC1, MGARP, IGSF10, GGT7, DNAH1, DOCK4, HS3ST1, STMN1, PLCG1, JARID2, TTC12, CEP78, FANCE, SCN8A, CEMIP, LZTFL1, PLEKHG5, TNFRSF12A, FGD2, MAML2, ANGPTL4, GARIN1A, SELP, NPAS2, FBLIM1, PREPL, ADAM9, BPI, HACD2, GRHL1, CDCA7L, LIF, ZNF710, SYCE3, PCSK5, FGF11, SRSF6, MILR1, WDR11, GALNT10, C1QB, TUBB2B, CCDC141, ZNF668, PKIB, TOP2B, NTRK1, MAPRE2, STEAP2, PGLYRP2, CCNF, TNIP2

Column: pnas.2015855118.sd11.xlsx-LPS_strongerResponse-Macaque; pnas.2015855118.sd11.xlsx-LPS_attenuatedResponse-Macaque
Genes (520): GNAI2, KCNQ4, NRP1, FAM117A, ALDH2, TBX21, SCN1B, ATP6V0D1, RXRG, ATOX1, TMEM65, TKTL1, RYR2, TTC7B, SIRPB1, IL11RA, TMEM154, FBXW9, ACSL1, TCIRG1, LRRN3, ADAM28, GRPEL1, OBSL1, RAB3C, COX19, MMP9, RMDN3, TMBIM1, NCLN, KCNMB4, ALDH1A1, RAP1GAP2, PLCB3, PIP4K2A, AIM2, EPHA4, PRRT2, TNFRSF8, KLRG1, TOX2, CD72, GALNT3, AAGAB, KLRB1, TLE5, CR1, QPCT, ELMO1, HDDC3, APOA2, VMA12, TMEM115, SERPINE2, RNH1, LDHA, SLC66A1, CPVL, GNPDA1, CYSLTR1, MAP3K19, JAKMIP2, PI4K2A, CLDN12, GADD45A, ABCC4, KIFC3, CLTCL1, FMN1, HK3, CD37, TEDC2, PADI2, C1QC, PRR12, PTPN13, ZNF831, PITPNC1, CTSA, PLCB2, POGZ, TFCP2L1, SKAP1, DCAF11, FAM149A, RCAN1, CHIT1, EMC7, ATP6V0E1, ARHGAP15, FGGY, SEZ6, SRR, ATP6V0C, CA11, PSMD5, EPN2, ARL8A, CEP78, MAP2K6, CRIM1, C1QB, ATF7, CYB5B, UBXN8, ICAM2, NR1D2, ADGRB2, P2RY2, ITFG2, ADGRG1, PPFIA2, TESK1, ARHGAP21, FRY, MAN1C1, CFD, INTS6L, RNGTT, LYPLA2, ACKR3, DLL4, ADAMTS10, CDA, SMPDL3A, NPR3, PATJ, ENPP4, PTPRT, RGS6, AFF3, VDR, CD79A, EIF1AD, STEAP1, OBSCN, APBB2, CFDP1, VIM, HIBADH, PXN, ADGRE3, HSPA12A, ACP2, ANKDD1B, PPIC, WDR18, NINJ2, CCL27, COPS7A, SPNS3, PFKL, FAM193A, TMEM50B, SCAMP3, MIEN1, NR1I3, RARS2, SMPDL3B, MROH7, NR3C2, ZNF619, TREML1, MEA1, TNS2, CLIC5, KCNJ15, CCNF, LRP8, TNS3, CSAD, APBA2, PTPRS, CFAP92, SERPINF2, LYZ, MUC19, GNAO1, LAGE3, ADAM23, MYO1G, ANKUB1, PFDN6, ACOT8, CYP4F22, SAP130, CHAC2, BACH2, GFRA2, TUBA1C, PSMD11, BLTP1, NPC2, TAFA5, SNED1, CAVIN2, SH3PXD2B, PYHIN1, TYMP, AIFM2, NCALD, PSMA7, TET3, EHBP1, OR6N1, ZC3H14, TMEM216, ZNF22, RBPJ, VPS9D1, RRAS, SLC27A3, RGS16, CMAS, ALCAM, BMPR1B, SMYD2, SLC25A27, PDGFD, KEL, GATA3, MCF2L, FRMD7, CP, FADS3, LAX1, NT5M, CIMAP1B, EIF3F, SOCS2, PHLPP1, RHOBTB2, PTGIR, KCNQ5, ACSS1, MATK, ABCA6, CD99L2, ZNF75D, TMEM208, ADK, GLMP, TMED1, BTBD2, SLC46A3, IL24, SH3KBP1, FCMR, TLCD3A, CMSS1, PLA1A, EPHB2, OSBPL5, MCUB, TMEM212, SLCO3A1, KIAA0040, LRMDA, CEACAM19, WBP1, GFRA3, AMPD3, THY1, TM2D2, TXN, STRIP2, SLC26A11, LOXHD1, CORO1C, MRPS23, NDUFAF6, CFAP46, TOP6BL, TXNDC17, PDPN, NEU1, NEO1, SOX13, LDB2, CTSH, SAMD3, CARMIL3, SUN1, TAF12, PARVB, SMPD3, HOPX, BTG2, TMEM64, SUGT1, ADGRG3, NT5E, PCBD1, DNM3, TEX30, SLC52A2, MACF1, MTMR14, SLC16A10, RRAGC, PRKCB, C9orf72, NUP210, ROR2, NDUFC2, JAZF1, IL2RA, DMPK, MSRB3, ACTN3, SBF2, AKT3, A2M, PICALM, OTOG, PER3, ZDHHC4, PODXL2, ZDHHC9, MS4A1, PLA2G7, CSGALNACT1, DIAPH2, TARBP1, SEMA6D, ANKH, WNK2, FCER1G, ATP1A3, FBRSL1, PSMD9, PLD1, SRPK3, RGS3, IGSF6, AP3S2, BPI, VPS26A, DCTN2, ABI1, ADGRA2, MN1, YARS1, EFCAB12, ADGRE2, CATSPERG, ETFRF1, TM9SF1, RPL15, ZBED8L, FN1, FCER1A, UBE2Q1, DNTT, DNAJA3, ITGB7, CD80, CTSL, EFCC1, UCHL3, DOCK2, COX17, TTLL3, CNTNAP1, CDC26, GYG1, DYNLL1, GNAS, ATG2A, RAB13, MOB3B, MCAT, AP2S1, KCNH3, SELL, DYNC1LI1, TSPAN4, LSM1, SLC22A4, ARSG, SYNE1, KLRF1, CASP10, TLE1, EXOSC1, AGTRAP, CIAO2B, TMOD1, TOMM40L, CDC34, CYB5R3, CYB561D2, ENPP5, SNX10, IL5RA, TPM2, DENND5B, RELT, C1QA, GRAP2, PRR4, SH2D1B, SHCBP1, ARL8B, PMEL, RBM17, SLC6A16, SLAMF1, PLCB1, YTHDC1, VSIG1, CARD11, GAS2L1, NEDD9, ATP8B2, DRAM2, RAPGEF1, DAGLB, GRK5, MGAM, CAMK4, VPS8, HLA-DOB, TMEM182, CD93, PCGF1, DNASE1L1, MAPRE2, OSBPL10, ZNF860, RPS6KA2, VCL, TRPM2, TDRD6, BCAP29, ATP5PF, NID2, NOX1, UBE2L3, AMPD2, KSR2, KHK, ATP6AP2, EIF3E, SLC41A3, MICOS13, NDRG1, GNAI1, IL7R, MSI2, PCDH1, SELP, TRIM47, HMOX1, GPR153, DYSF, PI16, GLIS3, ATPAF2, SLC25A1, PAK1, P4HA2, PPP5C, COL11A1, CEPT1, PDZD2, BLVRB, LYSMD1, STEAP3, TSPAN32, TMEM150B, KY, CLEC10A, TSFM, CLSTN1, HTRA1, RAB27B, NIPSNAP1, PAPSS2, SLC45A3, STEAP2, HSBP1, ANXA3, MCEMP1, GALNT2, FLVCR2, P2RX4, MTURN, NFE2L1, JAM3, SUSD6, FER1L6, GALT, MYRF, RAD23B, BCAS3, COL5A3, ZDHHC14, AGFG2, JTB, ZMYND11, CENPE, RGL3, ZNF827, RNF139, CHRD, SEMA4C, F5, DAAM1, ADCY9, CYP4F8, SPINK2, RNF13, RAB31, GNS, GAS2, TTLL5, PUS3, CD68, SEPTIN3

Column: pnas.2015855118.sd11.xlsx-LPS_strongerResponse-Unnamed_19; pnas.2015855118.sd11.xlsx-LPS_attenuatedResponse-Unnamed_19
Genes (526): CTSA, TLE1, TDRD6, LYSMD1, MGAM, PODXL2, ATG2A, UBE2L3, ZDHHC14, CRIM1, APOA2, PDZD2, DLL4, STRIP2, SLC16A10, SLC25A27, TOP6BL, GNS, SLC25A1, ZNF860, VIM, FLVCR2, AMPD2, HLA-DOB, ANKDD1B, RHOBTB2, NR1D2, JTB, TMEM216, TMEM115, LSM1, TPM2, RRAGC, CR1, ETFRF1, VPS26A, BMPR1B, IL5RA, TLCD3A, TMEM182, ABCC4, KIFC3, SLC66A1, ROR2, CARMIL3, CD79A, PSMA7, SAMD3, GLIS3, SLC27A3, ACSS1, LAX1, PLCB3, SLCO3A1, PSMD9, HMOX1, TMBIM1, PI16, GATA3, TRIM47, MUC19, EHBP1, CYP4F8, SLC46A3, SMPD3, NR1I3, SCN1B, ATPAF2, FADS3, SLC52A2, PRKCB, AIM2, LOXHD1, GAS2L1, A2M, SPINK2, SOX13, VPS9D1, GRPEL1, ARHGAP21, PLCB2, ADGRE2, ZNF831, HSPA12A, ICAM2, CD72, TNFRSF8, SMPDL3B, PDGFD, SRR, BACH2, PYHIN1, MEA1, SHCBP1, TMEM50B, RNF139, ADGRG3, MICOS13, TMEM65, SNX10, TLE5, NCLN, KSR2, BLVRB, WNK2, OBSL1, RPL15, KY, PMEL, KLRF1, CFD, PI4K2A, MYO1G, DAGLB, DNTT, MACF1, TXN, FBRSL1, TKTL1, RBM17, YARS1, HIBADH, PAK1, FCER1A, RAB3C, TFCP2L1, NID2, ALCAM, ELMO1, SBF2, CA11, CD80, CDC26, ABI1, SOCS2, AP2S1, PATJ, SMPDL3A, SRPK3, RGS16, KEL, NOL12, PLA1A, LYZ, CD37, DYSF, KIAA0040, ATP6AP2, CCL27, BTBD2, SKAP1, NDUFC2, PAPSS2, COX19, PXN, CYB5B, PPP5C, PHLPP1, MYRF, RMDN3, NRP1, DCTN2, FER1L6, TESK1, NDUFAF6, AP3S2, THY1, EPHA4, NEU1, ADGRG1, SLC41A3, PADI2, ALDH2, DAAM1, MAPRE2, RAD23B, FRMD7, DRAM2, ADCY9, MMP9, MCF2L, AIFM2, HTRA1, ZDHHC4, BLTP1, RAPGEF1, CENPE, NINJ2, MATK, PIP4K2A, CSGALNACT1, SPNS3, CP, LRMDA, PPIC, ARSG, CAMK4, SAP130, TXNDC17, PUS3, AAGAB, TMOD1, VPS8, ADAM28, UBE2Q1, KLRG1, HDDC3, APBA2, C1QA, SUGT1, CHIT1, TMEM154, EIF3E, ADAM23, TM9SF1, MOB3B, LDHA, CLDN12, RAB13, NEO1, KCNMB4, FBXW9, TM2D2, GLMP, LAGE3, MSI2, F5, BPI, TTLL3, FAM149A, MROH7, OR6N1, GRAP2, TNS2, SNED1, FMN1, SEMA6D, DYNC1LI1, TET3, TUBA1C, ADK, DNM3, WDR18, CHRD, KCNQ5, DNASE1L1, RRAS, KCNH3, OTOG, ARL8B, ATF7, QPCT, LRP8, TTLL5, AFF3, RAB31, ITFG2, PLD1, MCEMP1, DACH1, NUP210, MN1, RNF13, SMYD2, ZMYND11, SELP, BTG2, GYG1, PTPRS, RCAN1, ITGB7, NPC2, P2RY2, TMEM150B, MRPS23, SEZ6, CEP78, SCAMP3, PCDH1, ATP6V0E1, BCAP29, RNGTT, TMEM212, UBXN8, PRR12, SIRPB1, PARVB, CEACAM19, JAZF1, PRRT2, TTC7B, WBP1, NEDD9, ATP5PF, IGSF6, HOPX, KCNJ15, PCGF1, CFDP1, PICALM, MCUB, CIAO2B, KLRB1, NBL1, EIF1AD, AGTRAP, DOCK2, SEMA4C, CYSLTR1, VCL, SH2D1B, CIMAP1B, RPS6KA2, EXOSC1, IL11RA, TREML1, ZNF619, GNAS, CTSH, PCBD1, GNAO1, NCOR2, ATP6V0C, TSPAN32, ZNF2, ZNF75D, MIEN1, TBX21, CNTNAP1, ABCA6, ATP6V0D1, VMA12, TRPM2, ATP1A3, IL24, P2RX4, ENPP5, GFRA2, RGS3, TMEM64, TMED1, LRRN3, DMPK, FRY, COPS7A, GALNT2, ADGRE3, CORO1C, RGL3, OSBPL5, TEDC2, KHK, CLIC5, FAM117A, CSAD, ATOX1, TAFA5, STEAP2, RYR2, DCAF11, CLEC10A, NT5E, CEPT1, SELL, EPN2, DNAJA3, CD99L2, TOX2, GAS2, PLCB1, IL2RA, ANKUB1, ZBED8L, C1QB, CYB561D2, COX17, ENPP4, LDB2, PPFIA2, C9orf72, FAM193A, PTPRT, STEAP3, PSMD5, PRR4, HK3, HSBP1, EFCAB12, ZNF595, CD93, MAN1C1, GNPDA1, CPVL, SUSD6, FN1, ARL8A, ATP8B2, FCER1G, PITPNC1, NR3C2, SH3PXD2B, SUN1, RGS6, P4HA2, MAP3K19, PDPN, SERPINE2, JAKMIP2, GNAI1, GRK5, CATSPERG, ZNF22, TARBP1, GALNT3, PFKL, SLAMF1, CHAC2, OBSCN, ANKH, GNAI2, NOX1, NDRG1, CYP4F22, TCIRG1, MTMR14, AGFG2, NCALD, RBPJ, ACP2, NT5M, CFAP92, SERPINF2, TYMP, ACOT8, ADAMTS10, ADGRA2, CD68, SH3KBP1, EFCC1, FCMR, ZDHHC9, MAP2K6, ZNF827, RELT, RARS2, MS4A1, INTS6L, ACTN3, NPR3, ZC3H14, TNS3, CARD11, SOD2, TAF12, DENND5B, PFDN6, SLC45A3, BCAS3, PTGIR, CMAS, DYNLL1, APBB2, KCNQ4, OSBPL10, RXRG, CCNF, DIAPH2, PTPN13, SYNE1, CASP10, COL5A3, CLTCL1, RAP1GAP2, SLC22A4, MSRB3, PLA2G7, MCAT, TSFM, JAM3, COL11A1, TOMM40L, ALDH1A1, CDA, ADGRB2, ARHGAP15, CDC34, SLC26A11, TEX30, SLC6A16, VDR, UCHL3, ACKR3, EPHB2, CAVIN2, EMC7, CYB5R3, ANXA3, PER3, CLSTN1, CTSL, STEAP1, TMEM208, FGGY, GALT, AMPD3, RNH1, CFAP46, PSMD11, VSIG1, CMSS1, GFRA3, MTURN, IL7R, LYPLA2, C1QC, POGZ, GADD45A, EIF3F, GPR153, YTHDC1, RAB27B, NFE2L1, ACSL1, TSPAN4, NIPSNAP1, AKT3

Column: pnas.2015855118.sd11.xlsx-GARD_strongerResponse-Human; pnas.2015855118.sd11.xlsx-GARD_attenuatedResponse-Human
Genes (1136): TMEM259, SRM, DTL, ABAT, REPS2, ADCY3, ADD3, METTL13, CBS, GPR162, TMC8, MRPL44, C9orf72, COPG1, DPY19L3, SLC35E2B, IMP4, PARPBP, KIF24, CLDN9, ANAPC2, ARNT2, ERN1, MBOAT7, EXOSC5, MSI2, SMG8, CTSH, HCLS1, CCL13, TBL1X, ZBTB17, FSD1, PDE3B, WWC3, PCED1A, JAML, NTAQ1, CROCC, ELAPOR1, GDF15, CLSPN, ELOA, HSD17B3, GNG2, PSMC1, SEC61A2, LYST, RPN1, NAXE, ALPL, LRP10, RAB37, PSMA7, SNX12, LGALS3, RPS16, MYO9B, ALDH18A1, WDR3, SDC3, RBL2, COL18A1, CPD, PSMB2, PARVG, TNFRSF13B, ACADVL, NBEA, PHPT1, DGKA, CCSER1, TRUB2, ANXA5, FARP2, SCFD2, CDC20, CUBN, RPS3A, TAGLN, PCK2, NCOA1, CPPED1, WBP1, PLEKHG5, CD101, TUBB6, MYADM, PRMT5, ZWINT, PAICS, ATIC, CSGALNACT1, RPL18, COL19A1, PLCB2, MYT1, FBN2, LTA4H, ASAP1, PADI4, COQ7, ABCA5, SDS, COL4A4, ADGRE3, DGKD, RNF181, TBCD, CCL24, SRGAP3, CSF3R, PITPNM2, TRERF1, TMEM91, BOC, PLCG2, CHST15, CD93, LAMA3, EIF2B2, NIBAN3, TNFSF13B, RNF167, LILRA4, RPS27A, PLXDC2, MTHFS, FNIP2, GOSR2, LGALS2, LPCAT1, ATG16L2, SLC25A43, PARP3, CDH4, SWAP70, UCK2, IRAG1, ZDHHC18, REM2, KLC4, DGAT2, UBA52, SYNE1, RAB11FIP3, GRM2, EIF4B, PALB2, DUSP3, PPARD, MMAB, DGAT1, LRRC46, DNAH1, TMCC1, PTGES2, KCNQ1, CYSTM1, PTRHD1, RGL3, FCER1A, RPL21, ADAMTS10, PLD4, CDT1, WNT10B, CAPZB, MAPK11, C1QC, PFDN6, POU6F1, RASAL1, CHEK1, EP400, GPR68, POLE2, FCN1, WDR4, MRPL1, RIOX2, P2RX4, XYLT1, NACA, FBXO22, NOC3L, FOXH1, GLIPR1, ATP13A2, TCN2, AKAP6, TMEM176A, ABTB3, VSIG4, DDI2, ODC1, ITM2C, ADAP2, RPS11, WDR12, MRPL19, CLTA, DLEU7, ACER3, JARID2, STARD9, ADA, FBN1, RPL9, IFT122, TSPAN33, OBI1, MFGE8, BST1, TREM1, FAM76B, DNAAF11, DAAM2, DAPK2, NELL2, THBS3, PPP2R5B, MAP2K5, ARHGAP42, CCR3, SCNN1D, COLEC12, NCF4, PLD1, PDE7B, SLC26A11, RASGRP4, GTPBP4, RRAGC, LTBP2, KIFC2, KIF27, PDIA5, HRK, PLIN4, PANX2, UBXN11, MME, C1QB, CDA, GDAP1, LRP8, NPM3, NMT2, SFMBT1, CD1B, TUBA1C, MEIOB, JPH2, LOXL1, LAMA2, ABCC3, EEF1B2, RPL10, SLC2A8, MYBPH, COL5A3, CDK19, SH3KBP1, LGR6, PEG10, KRT73, NR3C1, LVRN, EBNA1BP2, PNPO, GPC4, RNASE6, OTOF, GNPDA1, NEK7, NCALD, STXBP5, DENND2C, EBF4, BIRC5, FGFBP2, SAE1, APLP2, GDPD5, NUMB, DDX46, RPGRIP1, SNRPD1, YDJC, CHP1, AHRR, LRRC4, PYCR1, IQCN, IL18BP, RAN, CCDC191, PDCD2L, FASTKD4, RPL13A, KATNA1, SLC4A4, AP1S3, P2RX1, VARS1, CEMIP, BFAR, AP1S1, BAZ2B, FYN, USP43, RAD50, NEO1, TEK, TTLL4, TUNAR, EFCAB12, RUVBL1, TRMT5, PSMD7, MSRB2, ITGA2, FBRSL1, RBM45, FCRLA, MRPL15, NOP56, TRIP13, ADAMTS14, PCCB, HMMR, BTBD9, KTI12, RACK1, SLC44A5, PSMD11, POGK, DKC1, SLC25A37, TTLL3, MGAT5B, CAD, ABCA1, NINJ2, QTGAL, WDR19, KCNMB1, THOP1, UTRN, ALOX5AP, LMTK1, RHBDD3, MIS18A, EPS15L1, C1QTNF6, PAN2, ADAMTSL4, NR4A1, FAU, ERGIC1, GAL3ST4, SLX9, PUS1, B9D2, CARS2, CHAC2, GLYCTK, CLNS1A, LRRN3, ATP6V0C, WLS, EIF3K, CCDC6, NOPCHAP1, EXOSC3, NEK9, BCAS3, PLVAP, SLC9A3, SIN3B, WDFY1, PFDN5, EIF2D, BEND7, MPIG6B, EMILIN2, KIAA1549L, TM6SF1, PLK4, HIPK2, CTSZ, TAF1D, BRD1, HMGCL, PKP4, ACP2, NXF1, SORL1, SNX4, PFKM, PLCH2, CCT3, SSBP2, MS4A3, RDX, SEMA4F, FAM177B, CYP27A1, TANC2, SPOCD1, KLHL14, BMP6, ANKH, DCST2, IL1R1, TMTC1, AKT3, TIMP3, CACNA1F, C2orf92, CCNI, ANKRD29, OBSCN, ASIC3, RARRES1, CENPK, NR1H3, EPB41, SLC19A1, CABP4, GTF2E1, SET, FAM193B, SUSD1, RPL5, CST6, LIPN, NAV2, AARS1, MYBBP1A, ZFP28, FTSJ3, TOM1L2, SVIL, RUFY4, PINK1, MDH1, RNPC3, GNL2, SKAP1, ZNRF1, CRISPLD2, HAUS1, KRT72, OXNAD1, CD300E, KIAA0825, CMKLR1, NSF, TMEM60, MMRN1, STON2, KCNH8, FOS, EHMT1, ACAT1, CXorf38, RPL27, STX5, GRAMD1C, LRR1, COXFA4, MAML3, PKMYT1, INTS7, TSPAN32, ACAA1, OSBPL8, RPS24, MRPS35, ZFP36L1, RPS14, CCDC90B, SORCS3, SLC39A14, SGSM2, RPE, RP9, WDR41, DEF8, CPVL, TMEM116, MYO15B, PTPA, PSMD1, MNDA, DYNC2H1, ZDHHC23, RASAL3, KCNAB3, COL11A2, RABGGTB, VPS51, MAML2, MSANTD2, CCDC50, A2M, PLA1A, PSMD14, COTL1, CRACR2B, POLR2H, PSMB5, LMNB2, RPLP2, DOCK4, NECAB3, LGALS1, ITGAX, NDUFA10, TOMM34, PLSCR2, PLB1, HTRA1, P2RX5, ACRBP, AOC2, VPS33B, MCM4, CCDC146, ARIH2, SH3GLB2, NEU1, LGALSL, DDB2, CKAP5, SNX10, ZNF76, SLC4A9, TPST1, BLOC1S3, GRAMD1B, GINS3, RPL6, FOXN2, ATG2A, PCF11, ZBTB44, IL1R2, ROR1, ZNF628, TCF25, ZBTB20, EXOC6, ODAD1, TGM5, RAD23B, ARHGEF10L, VAC14, ABI1, TMX4, SYT2, AFF3, NLN, PACS1, PITPNC1, ADRM1, CTPS1, CLN5, AK5, CCDC150, USP34, C1QTNF3, AKR1A1, DNAJC4, ATG4B, HPCAL1, PCNX1, ITCH, DAP, RPS5, NMT1, UTP4, CD1E, PICALM, DDX54, COL4A3, TENM1, TEAD2, SLCO3A1, RRP9, TXNDC5, PFDN2, MYO1F, CDC50B, COA4, INO80B, CCDC57, MRPS23, SRPK2, BEAN1, NHS, SLC6A9, TSC2, NIFK, PCSK5, MCM10, UBR3, PDLIM7, MATK, ATP7B, RBP7, APEX2, BNC2, PELI2, NDRG3, MAIP1, ZNF185, NECAB2, INKA2, TEDC2, MGAM, CSTB, PBK, CDK4, ZNF83, ALKBH2, HDAC9, S100P, ARHGAP6, AGAP1, CDK8, MAPK12, CFAP44, RAD51, ARRB2, RIOK2, ABHD2, ANGPT1, PSMC2, TYK2, DYNLRB2, ABHD12, CD209, DPEP2, CMTM2, CALY, ARMC6, MGLL, CCDC88B, GRSF1, SKA2, PLXNA2, BZW2, ZNF622, TUBGCP6, HDIP1, FASTKD1, NRG1, CLEC5A, TNS3, CRACD, COL6A1, SEPTIN5, CREG1, ECE2, PHKA2, PTGES, CDC6, FBXO41, SSPN, FBP1, STK33, SOX5, MSMO1, ASGR2, ERGIC3, SDSL, WDR83, STEAP4, POP1, ARAP3, UXS1, NME8, NFIX, FMNL2, FARSA, IRF5, TMEM71, INPP5D, LOC124903372, PC, ZNF438, ANXA4, CCN3, CLPB, STEAP3, TAFA1, SLC44A1, PCBP3, FXYD6, PSMB7, RPL15, MRPS12, PFAS, SEMA4A, EEF2, GNL3, ELAC2, MTMR4, ROPN1L, KDM6B, SUGT1, ITGB4, PNPLA7, PLPPR2, UBE2D4, EIF3F, DSC1, HSDL2, YWHAG, PHF2, CAMP, DOP1A, PNKD, CTSC, HOPX, DCTN4, NRXN2, ATP6V0E1, C5, SHTN1, CTNNAL1, LY75, RRP1, EPHB2, RPL4, TRAPPC9, CD52, PDGFC, NRBP2, TAPT1, THBS1, JAK1, TP53, DHCR24, GARS1, CCDC51, PID1, FAT4, PSAP, RPS18, PIGB, RPS13, DLG5, CA4, SULF2, LTB, PHB1, ACACB, ADIRF, MACROD2, ARHGEF9, STAT6, BCAT1, KIAA0319L, HEATR5B, PLA2G6, COPRS, CAPRIN1, GPR152, ENDOV, HEMK2, SGF29, HADHA, TMEM220, ORC3, PCOLCE, CDCA7, PRMT1, CACNB4, MRPL42, THSD7A, AIFM2, REN, PPIH, BYSL, CALCOCO1, CD302, WDR43, PSMC3, SNRNP70, F13A1, TM2D2, DOCK9, SFI1, PDCD5, LTK, KALRN, PHOSPHO1, PES1, EXOC3L1, PI4KA, DIAPH2, COL5A2, DHX40, MRPL4, VMA12, GPX3, RRAS, KLHL3, VNN2, IFT172, SNRPD3, NTNG2, MBOAT2, TBXAS1, SLC3A2, NOP53, FRY, FSD1L, COX4I1, PNKP, EHF, CSAD, PHLDB2, FBXL13, EPDR1, EEF1A1, MMP9, MYO1E, CCNY, MLF2, RPS3, EPHB1, CNTNAP1, SLC38A11, MYOM1, KATNIP, UTP25, CPNE8, ABCA7, ZMYND11, RIBC1, FAR2, ARMCX4, GDF9, CACNA1I, GFPT1, GPA33, VWF, PLEKHO2, ANKUB1, ANK2, WDR45, EPN2, CTSF, TSPAN18, IARS1, LTBR, CSTF2, CASP9, HMGB1, PHGDH, MDH2, ABHD16A, RPS15A, MIB2, RHOBTB1, C12orf42, ARSG, RNF13, ENTPD2, OPLAH, RPS4X, TPM2, VCAN, IDS, HERC3, MAN2A2, ICAM3, CR1, M6PR, GATM, LAMP5, DCSTAMP, SPAG9, PRKCSH, ALS2CL, PHLPP1, GPR137B, DUOXA2, SLC38A7, PLXDC1, ATOX1, MYBL2, ELOVL3, FRRS1, MCM2, CAT, LPGAT1, ZPR1, CTSL, LMF1, CLEC10A, COL23A1, TSPOAP1, FBXL17, SLC25A13, PLIN5, PRPF19, SHD, AKT1, SLPI, KLHL22, POLR1B, COA7, FABP4, RGL2, PDZD4, NLRP1, MAP4, LDLRAD3, MANF, FAM193A, DCAF8, ANKRD34B, KIDINS220, SPPL2B, TOMM7, SMAP2, FPR1, SPINT2, DISC1, DOK6, RNF123, FADS3, CD68, COL6A2, CBX7, CARM1, CFAP410, PKIG, MTPAP, TPX2, MYL6B, C1QA, ADHFE1, PSMG1, MTMR2, CARNS1, RPL22L1, LPL, MTAP, MRPS18B, SBF1, RPS6, PPP1R12B, SLC6A16, NHP2, CLCN2, SNRPA, FOXN3, SLC12A1, ASPDH, C12orf57, ALDH1L2, E2F1, RNF8, TIMM13, PUS7, PYGL, NOXA1, PRKCA, UQCRB, SMIM10, PABPN1L, PSMD3, ZNF548, EHHADH, MTHFD1L, NSUN7, MANSC1, PLBD2, PDE4D, DBNL, PABPC1, MS4A1, MMP25, GKAP1, SLC14A1, SEPTIN4, CXCL13, ABHD17C, PSMD2, DLEC1, SIGLEC10, EEPD1, MELK, ZNF558, MCF2L, TRPM6, NOB1, SKAP2, DDX19B, TCTN3, CDC123, CATSPER3, CDC25A, EFEMP2, VCP, PRTG, MPPE1, GSTM2, RPL3, RASGRP2, COQ5, FGFR1, UNC45B, SLC7A7, CD9, CD22, TMEM63A, OSBPL10, TEFM, HGSNAT, JAG1, IFITM5, CMAS, CACHD1, ITGB2, ABLIM2, RAPGEFL1, IFT88, CD81, MEGF6, CALHM6, MICU1, ZNF195, CXCL12, IL11RA, CRISP3, IMPA2, CACNA2D4, HAL, APOM, PPP3CA, CXCR2, KCNN4, C2, FCER1G, EIF3H, LIN7A, STAM2, NME1, BAIAP3, CRTC1, CCDC170, AIM2, DOCK3, KIZ, MFSD1, CPQ, PTOV1, MYO1G, ARHGAP4, LARGE1, MGAT5, DTYMK, KMT2C, NABP2, VPS8, DCTPP1, EIF3L, LY6E, TXN, CAPG, PSMC5, TRIP6, COMMD6, UCP2, ALG1, ELOVL7, FSTL4, VAMP5, ABCA3, FCGRT, NRCAM, ITGB5, EFL1, PPIB, STK40, ADAM28, CEMIP2, EXD3, CHPF, GRHPR, EIF3E, PDCD11, VNN1, PCID2, CALR, CDC14A, KCNMA1, MAP4K2, ALOX5, MTHFD1, CDC45, COL6A3, RCN3, ZC3H8, SLC5A9, ATP5F1B, TTC12, FRMD3, INPP5A, COX5A, DLL4, GPATCH4, BUB1B, TGFB3, RPL22, SMPDL3A, DOCK2, SKIC2, AGPS, WDPCP, FN1, IMPDH2, MMP14, ITGAM, SCN3A, ITGA4, MAPK3, WDR46
